Paper: PMC5963055 (part 1 of 2)
Source: Rummagene, which extracts columns of genes from supplementary tables. Genes are given as human symbols even where the study used another organism, and not in the table's order.

Column: fmicb-09-00936.nxml--Host_gene_symbol
Caption: Table **1**  PA-N155- and PA-N182-host interacting proteins in chicken cells (selected proteins)RNF185PSMC6LIMA1TRAF2SPSMD2EIF3DDDX27MCM3USP9XXPO1COPGIPO5UBA52CCT5WDR37
Genes (14): WDR37, MCM3, USP9X, XPO1, PSMD2, RNF185, DDX27, EIF3D, CCT5, PSMC6, COPG1, LIMA1, UBA52, IPO5

Column: Table_5.XLSX-PA-N182-Unnamed_1
Caption: the interaction networks of RNA processing and viral process (Figures 6A–D and Supplementary Table **S5**)  Click here for additional data file
Genes (243): ATP5F1C, SRPRB, DDX18, SEC61A1, TMEM33, KPNB1, ATP5F1B, MON2, PARP14, UBA52, MCM6, CHSY1, TUBGCP3, PURG, GLUD1, CAND1, DOK2, RPS2, IPO9, RAF1, ERGIC2, PTPN2, KTN1, MMS19, ADRM1, ATP2A2, TBC1D5, EMC1, XPO1, ACTL6A, PFKP, MAP2K3, MAP2K1, TRIP13, EIF3D, EIF2S3, EIF2S1, SLC7A5, RPS6KA3, HEATR1, EIF3B, PHB2, CYP20A1, MAP2K2, CAPN6, SNX8, GSK3B, USP9X, RAB8A, HNRNPU, XPOT, ELAVL1, SFXN1, GSPT1, WAPL, RPS24, NOP58, CDS2, NPEPPS, AURKA, MSH2, RUVBL1, DHX30, PSMC2, RPS15A, DDX27, PGM3, IPO5, DNAJC10, PSMC1, PSMC3, MTHFD1, CDK6, TBC1D9B, RPL18A, DYNC1H1, SFXN3, PRKACB, VAC14, PRPF6, IPO7, EPRS1, AP2M1, FMNL2, TMEM209, RFTN1, MYO9B, RFC5, SBNO1, FASTKD2, SLC25A39, MYD88, DNAJC11, DYNC1LI1, CDK2, PPME1, PARVA, SLC1A4, UBE2N, XPO5, AIMP1, LMNB2, PSMB5, TNPO3, RPAP1, EIF4A3, CAD, NF1, DOCK1, HDAC1, EPB41L1, RPL27, TP53RK, NEK6, TIMM23, MSH6, NOB1, NUP93, GPX7, CCT5, GULP1, DNAJC13, TMEM43, HSDL2, NIPSNAP2, MCU, CTSZ, FASN, QSOX2, DDX47, RPS4X, ACACA, HNRNPM, MCM3, LGMN, LRPPRC, AFG3L2, RPL21, KPNA2, ATP5MG, DRG1, NUP153, SMARCA5, NAMPT, PCNA, SURF4, CNP, NMD3, TOP2B, PURB, DHCR7, RPN1, EIF2S2, ERLIN2, TM9SF3, PSMC5, PPEF1, FH, EPHA2, SLC25A5, MTPAP, ATP1A1, SACM1L, ABCC1, OTUB1, TMCO1, EIF3A, CUL4A, ARCN1, NDUFA9, LTN1, HSPA12A, RARS2, ATL2, MCM5, RAB28, SKIC3, FARSA, ITGAV, EHD3, SMC3, DERL1, SMPD4, RAB29, CKAP5, TMEM126A, SLC25A22, STAT3, THBS1, TMTC3, CHPF, AP3M1, NSF, ELMO2, LIG1, TSC2, NUP205, UNC45A, ATP2B4, KNTC1, SMC2, HELLS, WARS1, SQSTM1, HDLBP, RPS3, AHSA1, IQGAP1, AIFM1, SDR16C5, RPS3A, CSE1L, MOCS3, ABCF2, WDR37, AP3B1, RBFOX2, IPO13, ABCD3, MCM4, ALG5, RAB33B, DDX6, RPN2, ABCF3, GFPT1, PTPN9, PYCR2, TBXT, RFC2, IGF2BP1, ITPRIP, FASTKD4, DNM1, HSD17B7, TMEM164, ACADSB, SLC25A21, RPL26L1, SMTN, PDS5B, SMC4, LARS1

Column: Table_4.XLSX-Sheet1-Unnamed_2
Caption: PA-N155. Ten proteins were shared by PA and PA-N182 (Figure 5 and Supplementary Table **S4**)  Click here for additional data file
Genes (452): ITGAV, RIN3, VPS4A, PHB1, OTUB1, SEC31A, DDX47, COPE, FARSA, SQLE, CTSZ, CHSY1, NUP153, EMC4, RAB14, LTN1, GMDS, SLC25A22, SLC33A1, TMEM164, ABCF2, NEK6, ATP2A2, VDAC2, RFTN1, CTNNB1, RPS20, PELO, IPO7, QSOX2, CCN2, SKP1, LIG1, GSPT1, NUP205, ATL2, PYCR2, MAP2K2, PXMP4, ATP5MG, UBA52, MXRA8, NEB, TMEM43, SLC38A10, CHP1, SLC25A1, DNAJB6, RUVBL1, LMNB2, EEF1E1, DCBLD1, MAP2K3, IGDCC4, PSMA5, ABCD3, EIF2S1, PI4KA, ABCC1, PARP14, SCN5A, OSTC, PCSK5, MTHFD1L, PSMB5, KTN1, AFG3L2, AARSD1, COPG1, HDAC1, TPRKB, SPTLC1, UTRN, LDB3, ALG5, PSMD14, NPM1, RPS2, NAA30, EIF3D, TMEM209, FASN, MDN1, RAB28, EIF3A, LMF2, PSMD11, MCM4, HACD3, ABCA5, DNAJC10, UGDH, TLCD1, TMCO1, EIF3B, MSLN, RAB43, RAF1, DERL1, FAT4, RRAS2, RPL4, CHPF, CAPN6, ZNF512, NMD3, WDR37, XPO1, SEC61A2, ELMO2, CLPTM1L, RPL21, DOCK1, PKM, DGCR8, RPN2, PGRMC1, HSD17B7, SRPRB, PDS5B, RAB1A, LRPPRC, ARL3, MCM5, FN1, GSK3B, RPL26L1, SMC1A, CHCHD4, IQGAP1, GPX7, GRK3, ARCN1, SEC61A1, LGMN, EIF3M, RFC5, DDX27, NRK, AIMP2, SLK, MYD88, TSC2, PRPF6, NEK7, DAP3, SMTN, AHSA1, ATP1A1, SFXN3, SSR1, PDIA6, RPS3A, SRPRA, ITPA, RPS3, ACOT8, ITSN1, NF1, SACS, DOK2, BICD2, KPNA2, NDUFA9, HNRNPA0, SKIC3, ELOVL5, DNAH1, SLC25A4, CNOT1, MON2, TUBG1, CKAP5, TBC1D5, MYO9B, GLT8D2, UNC45A, HM13, RNF185, TRMT2A, APOOL, MOCS3, ACTL6A, NPM3, HSDL2, IPO5, SYCP1, AP3B1, PSMC6, PSMD1, CUL4A, PSMC3, BTAF1, IPO9, EPRS1, DNM1, SLC35E1, GCN1, THBS1, BRD10, RACK1, CFAP36, TUBGCP3, PCNA, LPCAT2, AKT2, PPP1R9A, NAMPT, CYP20A1, RPN1, MAP3K3, PURB, MCM6, MSH6, LARS1, RSL1D1, TIMM23, PARVB, NOP58, DHX30, ATP6V1H, CDK2, HEATR1, EIF2S2, RNF213, TOP2B, PSMC1, DHCR7, PPEF1, SLC25A39, XPO7, RFC2, ITPRIP, CSE1L, VAC14, CCDC47, BZW1, GNA13, LIMA1, NBEA, FH, AP3M1, HDLBP, VMP1, CDS2, TRRAP, ERLIN1, EMC1, FMNL2, MGST1, ADRM1, RPS24, SNRPD1, NPEPPS, PURG, USP9X, EIF2S3, THBD, RPAP1, MAB21L2, SBNO1, GCC2, DDX18, ERGIC1, DRG1, LIPA, RAD50, HSPA12A, RAB21, TNPO3, LONP1, GSTA3, MCM3, RPS8, AIFM1, SNRPB, PSMD2, GULP1, SEL1L, ERLIN2, SLC25A24, HNRNPU, SUPT5H, MAT1A, PSMD13, EIF4A3, SQSTM1, MSMO1, PRKACB, MTPAP, DNAJA3, EPHA2, MTHFD1, DCTN5, SFXN1, RRBP1, PSMD10, NUDT1, SLC35B2, PHB2, CAPZA1, ERGIC2, HOMER3, DYNC1H1, NME4, TMEM115, DYNC1LI1, SDR16C5, RSU1, RAB6A, DPM1, PARVA, ACADSB, RBFOX2, SSR3, MMS19, PSMC5, AP3D1, TRAM1, PTDSS1, IPO13, EHD3, CMPK1, AP2M1, MSH2, KNTC1, IGF2BP1, RPS4X, SACM1L, KPNB1, SNX8, DDX6, WARS1, AIMP1, SLC1A4, RAB10, CAND1, PDXDC1, TRIP13, TJP2, NPC1, PTPN9, TMEM120A, SLC25A21, SNRPD3, RAB29, TMEM126A, TBC1D9B, COL6A2, SENP1, GLUD1, MAP2K1, DDX19B, RARS1, TP53RK, HSD17B11, KRT3, XPOT, CHD9, ARL1, CLN6, HELLS, NUP93, SPTBN1, SMC4, ARFGEF2, PFKP, RPL18A, PDCD6, SNRPF, SLC25A3, ELAVL1, SGMS1, NSF, ARID3A, RAB2A, IDH2, UBE2M, RPL27, FAAH2, NOB1, DHX33, CAD, TM9SF3, TMTC3, ATP2B4, HSPB1, RBM6, HK1, SMARCA5, STAT3, NUBP2, FASTKD4, FITM2, PDK1, TMEM33, GLIPR2, UBE2N, KIF27, NOC3L, AURKA, EPB41L1, ACACA, HNRNPM, RAB33B, ATP5F1B, DNAJA4, RPS6KA3, DLD, IGF2BP3, RARS2, TANC2, CNP, LSG1, PSMC2, TSPO, AP3S1, ABCF3, FAF2, XPO5, GFPT1, TMEM63B, EIF2AK2, WLS, PPME1, PTPN2, FLNB, NDC1, SAAL1, POLR2H, DNAJC13, SMC3, RPS15A, CCT5, DNAJC11, SLC25A5, PGM3, INTS8, SMPD4, RAI14, MCU, SURF4, RIMS1, WAPL, NIPSNAP2, ATP5F1C, FASTKD2, RAB8A, SMC2, PRPF39, SLC7A5, DARS1

Column: Table_2.XLSX-venn_result-Unnamed_2
Caption: these, 222 were common host proteins shared by PA-N155 and PA-N182 (Supplementary Tables S1, **S2**)  Click here for additional data file
Genes (451): SMC3, HELLS, SGMS1, WARS1, KPNA2, SMC1A, AHSA1, CLPTM1L, EIF2AK2, SFXN3, PURB, RAB21, AURKA, XPO5, MMS19, AIMP1, NPEPPS, PTDSS1, RPL27, SLC7A5, RBM6, RPL18A, EPRS1, COPE, TRAM1, RAB29, RPS3A, TSPO, PURG, ARID3A, SLC25A22, PSMD1, PSMD11, RAB33B, LMF2, MAP2K2, RPS15A, DHCR7, PHB2, TJP2, UBE2N, PSMC1, HNRNPA0, VMP1, MTPAP, SACS, FASTKD2, SLC1A4, CCDC47, PPME1, VPS4A, SUPT5H, IPO5, GNA13, SSR1, TOP2B, LIMA1, DNAJA3, ERLIN2, TNPO3, RAB43, DAP3, ERGIC2, SMC2, EIF3M, RPS2, SCN5A, DNAJC13, HDLBP, DHX30, NPM1, SMTN, SURF4, DNAJC11, NOB1, LMNB2, RAB14, MON2, MSLN, RNF185, HM13, RPL26L1, IGF2BP1, KTN1, SEL1L, PI4KA, NUDT1, FAF2, PDIA6, RAB8A, IDH2, PGRMC1, EIF2S3, SLC25A24, SKIC3, UBE2M, HSPA12A, HACD3, RAB28, FITM2, PSMC5, SNX8, EIF2S1, SRPRB, GFPT1, AP2M1, ITGAV, APOOL, CCT5, TMEM126A, IQGAP1, TMEM43, FASN, DDX27, DERL1, NAMPT, CUL4A, DNAJA4, EHD3, PSMD13, RAD50, AKT2, TRMT2A, GSPT1, RSL1D1, EMC4, COPG1, GLIPR2, PARVB, SENP1, NUP153, NOP58, ALG5, CHCHD4, SPTBN1, DNAJB6, TMTC3, SNRPD3, OTUB1, PSMB5, SACM1L, ARL3, TUBG1, NF1, CTNNB1, UBA52, TRRAP, SNRPD1, AP3M1, EIF4A3, MCU, OSTC, TANC2, SPTLC1, EPB41L1, PARP14, ATP6V1H, MAP3K3, RPS3, ELOVL5, SLC35E1, PRKACB, GPX7, NSF, PDK1, PYCR2, SLK, IPO13, PTPN9, GSK3B, DYNC1H1, GSTA3, MSMO1, RPS6KA3, DDX18, MCM4, SLC25A39, CHP1, NBEA, DYNC1LI1, XPO1, ACOT8, RPS20, PSMD10, EIF2S2, SBNO1, MGST1, CLN6, ARFGEF2, PSMC3, ATP5F1B, RNF213, LSG1, PCNA, LIG1, MCM3, RRAS2, VAC14, NEK6, TSC2, NDC1, RIMS1, DHX33, RAI14, CAND1, NRK, AFG3L2, MTHFD1, FARSA, DLD, LDB3, CYP20A1, CKAP5, WLS, RPS8, MDN1, ZNF512, PTPN2, FMNL2, MAP2K1, LPCAT2, SLC35B2, THBD, SSR3, ACACA, TMCO1, LARS1, PCSK5, RPL4, GULP1, SEC31A, MCM6, GCC2, MOCS3, PKM, MYD88, NPM3, ERGIC1, PPEF1, TP53RK, RAF1, CDK2, QSOX2, SLC25A1, MAT1A, XPO7, LRPPRC, SAAL1, ATP5MG, THBS1, DCTN5, RUVBL1, TMEM63B, AIFM1, RPL21, KIF27, LIPA, XPOT, TBC1D9B, ABCD3, HSD17B7, FH, PFKP, PELO, ELAVL1, TMEM120A, LGMN, SLC25A5, INTS8, RACK1, HNRNPM, SQSTM1, MTHFD1L, RFTN1, SFXN1, CHD9, RBFOX2, TRIP13, SEC61A1, TPRKB, RARS2, TMEM33, RPS4X, RPN1, ITSN1, ACTL6A, IPO7, PSMD2, CAPN6, ITPA, ATL2, CTSZ, ABCC1, VDAC2, CDS2, NDUFA9, MSH6, SLC25A21, EEF1E1, ABCF3, EIF3B, TLCD1, HDAC1, TMEM209, FASTKD4, FLNB, IPO9, GMDS, PPP1R9A, PARVA, PSMC2, LTN1, NEK7, SMARCA5, ELMO2, DGCR8, LONP1, NME4, ADRM1, KRT3, SDR16C5, RFC5, GLT8D2, HSDL2, HSPB1, AIMP2, AP3S1, HEATR1, RSU1, TBC1D5, FN1, ARCN1, AARSD1, TIMM23, FAT4, DARS1, NUP93, HSD17B11, DOK2, FAAH2, BRD10, GCN1, ATP1A1, PDCD6, RAB2A, CAD, POLR2H, SRPRA, IGDCC4, KPNB1, DNM1, SLC25A3, UTRN, CNP, PSMA5, ERLIN1, RIN3, SYCP1, MAP2K3, CSE1L, ABCA5, SKP1, TMEM164, WAPL, CHSY1, BTAF1, NMD3, BICD2, NEB, NUBP2, DRG1, RAB10, SMC4, AP3B1, TUBGCP3, SQLE, NOC3L, DOCK1, PSMC6, WDR37, CHPF, USP9X, TM9SF3, MYO9B, ITPRIP, NPC1, ACADSB, DDX6, PDXDC1, RPS24, ATP2A2, DDX47, COL6A2, IGF2BP3, ATP2B4, NIPSNAP2, DCBLD1, DPM1, PSMD14, SNRPF, STAT3, RRBP1, HOMER3, BZW1, PRPF39, KNTC1, EPHA2, MCM5, HNRNPU, RFC2, AP3D1, MSH2, DDX19B, SEC61A2, ARL1, UNC45A, RPAP1, CMPK1, TMEM115, MAB21L2, EIF3A, ABCF2, NAA30, GLUD1, RAB6A, SLC33A1, GRK3, PRPF6, UGDH, CNOT1, EIF3D, EMC1, MXRA8, CFAP36, SMPD4, PGM3, PDS5B, CAPZA1, CCN2, DNAH1, SLC25A4, ATP5F1C, NUP205, HK1, SNRPB, PXMP4, DNAJC10, SLC38A10, RAB1A, PHB1, RPN2

Column: Table_1.XLSX-PA-N155-Unnamed_2
Caption: Of these, 222 were common host proteins shared by PA-N155 and PA-N182 (Supplementary Tables **S1**)  Click here for additional data file
Genes (1653): SLC20A1, CEP76, NFASC, SEMA3G, DAPK3, TMEM126A, TECTA, LRRC7, AP2M1, EN1, CHD9, SNAP29, UBN2, PARVA, PRRC2B, TRAPPC12, ANGPT1, DCAF5, FLRT3, AKT1, NUP93, PNPLA7, HEXB, GULP1, SORCS3, UPRT, HDLBP, NPTX1, SYTL5, ARHGEF26, DBF4, HEMGN, BLNK, HACD3, DCAF12, HMOX1, LTK, CEP89, CCDC27, ATP13A1, MT-ATP6, CRB2, RGS8, AKAP9, CCT5, JOSD1, PTPN3, WDR47, EPHB6, GPD2, ANKRD16, LRRK2, SCN5A, ZNF804B, SLC4A3, GHR, MTHFD1L, LIN7A, ATL2, KIZ, COL4A3, KCNC4, NYX, KHSRP, RSU1, CTSD, DDX47, LAMA3, XKR9, DACT2, USO1, GOLGA4, CPNE4, CENPL, TOP2A, IFITM3, LRPPRC, MYLK, C1QTNF7, TRIP11, GALNT6, HNRNPA0, PMPCB, NUP133, CHST3, GRK2, DLG1, PIK3CA, PIGS, PPP1CB, SEZ6L, SBNO2, SYTL4, MCUB, URB2, WLS, ATP6V1A, SLC23A1, ARHGEF4, EIF6, CEP63, TMEM120A, RPS12, MSH6, HADH, PIWIL1, ERLIN1, ITCH, WASHC1, UBA52, FAF2, CLASP2, ABCA1, TNIP1, PPEF1, ARHGAP42, CLPX, FAAH2, KMT5B, ADGRB2, GRK3, WASF1, SLC25A13, KIF7, KCNG4, RAB43, LGMN, GFPT1, PSMD6, SKP1, LRRC46, TUBE1, ARCN1, AKT2, UBR1, MMP9, GCC2, CASZ1, APOOL, PLAG1, HOXC6, C5, EDC4, IQGAP1, APOA1, FAT1, PTPN2, RPLP2, PHLDA2, CDC42BPA, ASH1L, PDLIM3, CHMP1A, ZNF710, SF3B6, MICU1, TYW5, DOCK10, RBM26, KDM3B, RAD50, CTPS1, NOX3, GPRIN1, ASMTL, PIDD1, SQSTM1, ELL2, SKIC3, COL4A1, SURF4, TMEM87A, ADGRB1, TMEM63B, CCN1, CASQ2, MMP28, TUBAL3, UFD1, DUOX2, PEX3, HELLS, ETV3, LATS2, LRP1, SPATA13, DHCR7, ARF6, TOR1A, GSTK1, DOCK11, MTHFD1, PSMD13, SNX27, BTAF1, CEBPZ, SLIT3, RAI14, ARL4C, GALNT18, WIPI1, DND1, CBX2, SMTN, MYO9B, CTSZ, ABI2, LRP1B, WIPI2, KCNA4, HAS2, SNRPD3, USP54, DNAJC13, HNRNPH1, RPLP0, MCM4, ABCF2, RBM27, NIPSNAP2, SCP2, CEP152, DNAH1, CDK2, SF3B3, TGM3, CCT2, APAF1, SMC3, ASIP, FMNL2, TSPO, TP53RK, RNF169, ZC3H14, TAP1, MSLN, EPHB1, ADAMTS18, LONP1, NEB, MTMR3, TM9SF3, ACOT8, TAF13, MED16, IGF2BP3, ARMC3, CECR2, RHOJ, CNOT6L, MICU2, LCLAT1, ELOVL5, PDE5A, SNRPD1, SLC22A2, FRMPD3, APBA3, ZBTB14, SEL1L, MLF1, EIF3L, RER1, TRRAP, EXOSC2, GPR171, RSL1D1, CAPZA1, IPO13, KCMF1, DCTD, DCTN5, GRIP2, NT5DC3, N4BP2, CFLAR, IDH2, TENT5C, THAP9, GPATCH2, SNX8, ERN1, RAB11FIP2, ATP1B1, MFN1, BAG2, SEC61A1, CPAP, RPN2, DRC5, VAC14, ITPRIP, ENTR1, NOS3, CMTR2, SYTL3, PARD3B, CYTH1, COPG1, PIK3CD, XPO1, RAD54L2, MFAP1, FLRT2, TMEM115, UPF1, PHB2, SLC7A6, ARHGAP18, KIRREL3, ATP5MG, ZNF462, STK32A, PSAT1, MYBPH, PGM2, LMNB2, UFL1, VPS53, INF2, AMDHD1, BZW1, CNTNAP1, PBX4, SEC61B, PTBP2, OTX2, TMEM43, RETSAT, SLC25A12, MAML1, TERB1, CEP104, ATP2C1, IGDCC3, HOMER3, LARS1, SPTLC3, LSG1, SPRY1, IPO9, P4HA2, ABCB11, PHIP, NXPH1, WDR37, PSMD11, TNFRSF13B, HTT, RPL26L1, MYOM1, LMOD2, CCDC88A, RIC8A, FBXL15, RPL27, RFX2, HEATR5B, ARID3A, DNAJA4, AIMP1, DRG2, FEM1A, PDXDC1, PARK7, MYO5C, QPCT, RAB8A, STK17B, AP3S1, ZBTB11, DNAJC10, HERC2, SRRM3, KLHL2, ARL11, CDH7, P3H2, AMFR, GKAP1, CREB3L2, JMJD8, LRRIQ4, SLC26A7, SPTBN5, KLF12, SMC1A, CLN6, PDGFRA, GLYR1, NOP56, DYNC2H1, AGTPBP1, CPN1, FARSA, ZNF423, TIMM50, HDAC3, ACTRT2, ALPK3, PCSK1, RIC3, SLC13A4, BRD10, USP40, CNOT9, WTAP, RHOV, GOLGA3, TAMM41, WEE1, KLHL4, USP32, NDST2, DERL1, CPNE2, INTS2, NEK6, FLNB, PDCD6IP, UBE4B, SPG11, NCAPD2, H2AX, DUSP29, GATA5, ADAMTS12, PCM1, DMD, WDR74, RNF10, ASXL3, NSUN2, LRP12, DDX19B, IL2, GMPPB, DGCR8, SSH2, COL22A1, SF3B1, KCNT2, RAB11A, GLCCI1, RAB5B, ROS1, SCD, RIMS1, NEDD1, CDK5RAP3, CSTB, DGKD, RPS2, CPAMD8, PKM, FASTKD4, MTPAP, MCM5, POLR3A, LDHB, TOGARAM2, ACSBG1, COL6A3, COG3, MYO1H, SCAF8, RAF1, DCLRE1C, ALG5, EIF2AK2, TOB2, ITPA, PSMC2, TPRKB, MXRA8, PLBD2, LIG4, PSMB1, SFXN4, PCSK5, WDFY4, PTRH2, SENP5, SMARCC1, LBR, RAB29, DPP8, OXCT1, ATPAF2, BROX, PDS5B, TRPV1, UTRN, UGDH, CELSR1, TJP2, SEC31A, SRD5A3, ANGEL2, EMC1, SIDT2, PRSS12, RAB6A, CIAO2B, RACK1, MACROH2A2, KCTD20, ITGB5, SLC38A10, PRELID3B, DTYMK, SENP1, EPB41L1, SECISBP2, OTULINL, MTIF3, FERMT2, RRM2, TRAP1, BICD1, EIF3M, DRC4, CEP55, CKB, PLXDC1, GBP7, PSMD2, KLHL28, RUFY3, HNRNPU, GNE, MVP, GSTA3, C2CD4C, GRK4, RNPEP, CLPTM1L, NME4, C1QBP, NUBP1, AP3D1, THBS1, RAB14, DOP1B, LYAR, ANGPT4, NR5A2, AFG3L2, FANCE, TMEM94, COX16, RRP8, CFAP61, AP4S1, CYP1A2, ARHGEF11, LAMTOR1, NPC1, ABCA5, ADAM19, EMILIN3, INTS8, SLC33A1, ITGAV, TRAPPC4, PHKA1, PCNT, THOC2, ATP2A2, SRP14, TSC2, CHAMP1, ARL3, HCCS, PPME1, BCOR, ERLIN2, GATA4, PRKD1, TRPA1, COL21A1, PDHX, DDX18, SPECC1L, TMEM164, DNAJA1, CUX1, POLRMT, JUN, PAK5, ACOT9, NUDT1, FRY, SLC35B2, IGF2BP1, DBR1, KCNH7, PPP6R2, DHX33, CHCHD4, BTBD3, SMARCA5, NOC3L, CP, UNC5B, GAD2, RPTOR, POLR1E, SPOPL, CREBBP, HEATR5A, MXRA5, WDR7, DNMT3A, NOL10, PHKG1, COPE, PRPF39, EIF3A, RPS6, CNDP2, TMTC4, RWDD2A, MSMO1, GLT8D1, SMC1B, CAMTA1, EIF3D, SLC30A9, NPR2, STK36, MAPKAPK5, SHC1, WWC1, DHX30, SAFB, CTSG, SMARCE1, CLMP, UNC5C, LPCAT2, SACK1H, TRIM29, DIS3, GALK1, PSEN1, CCDC47, ITGA2, F2, BRCA2, ELAVL1, USP30, ATP2B1, PGRMC1, ZNG1A, EFHC2, RPS8, SI, INPP5D, NSF, PCNA, RUVBL1, LRP6, NBEA, ATP2A3, EIF5B, NCOA4, MYD88, ABCF3, MYOCD, SLC37A4, ARPC2, ATAD5, RIOK2, FBXO47, SYNJ2, PITPNM3, TYR, TRPM3, CHP1, ECHDC3, EIF4A3, NCOR1, RALGAPA1, EMC3, HK3, RASGRF2, FAT4, REV1, SERPINB2, RAB23, GTPBP8, SRPRA, BCORL1, OSMR, AIMP2, KIF20A, SEC16B, AARSD1, COX6C, WDR82, TBC1D9B, TARS2, ALS2CL, INTS6L, ATP2B4, DPYSL3, RAB2A, TRPM6, GRSF1, CNTN5, PARPBP, IYD, SAAL1, TNS1, FREM2, FASN, CAVIN1, ATP10D, MON2, TMEM33, SPCS2, SPATA20, NIBAN1, KRT20, SLK, CCN2, TIMM23, STOX1, RAPGEF2, PSMC3, FITM2, CEP44, SMURF1, ETNPPL, RAB1A, CCT7, MTSS1, ZC3HC1, NPM3, DIAPH3, SGK2, UGT2A3, GKN2, YWHAE, AP3M1, MEMO1, STX17, ABCE1, ATG14, GRK7, LNPEP, GPCPD1, SNRPA1, GLT8D2, PHF6, CSK, UCHL5, VPS33B, DNAJC2, HSD17B12, SCD5, GALNT16, SLC25A39, MATK, PHLPP1, TTC28, MDN1, SRGAP3, XPO5, CHD1L, TRAM1, DSG2, SLC25A47, L3MBTL1, ADSS2, SLC25A24, SLC6A13, DNAJB4, ADSS1, TRIM9, UBE2N, SEC22B, RICTOR, FIGN, UBR2, LYPLAL1, VPS26A, LAMC2, GINS2, RDH5, ME3, NUMB, UNC45A, SV2A, SQLE, TEX264, ROCK1, KLHL30, TOMM34, SRPRB, ERGIC1, MAPK8IP3, SLC2A11, NAA30, VDAC2, RAB33B, THBD, KRT3, RASA4, IQGAP2, PRPF6, MRPL16, UCK2, FBP2, MYOM2, RSPO3, WNT4, MBIP, IFT172, ALG12, MAT1A, PSTPIP2, DYNC1LI1, VCAN, USP48, COL4A5, AMOTL2, RPS6KA3, SLAIN1, ARL8A, TAB1, ZDHHC2, PTPRG, ABTB3, MAK, AMOTL1, WIPF3, RNH1, MYH13, SYCP1, DNAJA3, TBXAS1, ZNRF3, FASTKD2, PI4KA, MYF6, TMEM131L, IL33R, SPDL1, ITPR2, TPST1, SH3RF1, UTP4, PRDX4, EXO1, ZBTB20, KMT2C, PPIP5K2, P4HA1, COL18A1, COL4A2, CEP120, ZNF644, PRTG, RPL18A, IPPK, HSD17B7, DLGAP4, DPY19L3, PLEKHA7, TBCD, DOCK1, ATP1A3, UBE2M, EEPD1, MLF2, SPPL2B, TACC3, CHST6, MOB4, SAXO6, DARS2, RHOU, LAMC3, ACADSB, TNPO3, PHB1, CTNNB1, AGTR2, KIF27, IL1RAP, PTPN23, SLC30A1, NRK, GPHN, ARHGAP5, ATP5PB, RARS2, FSCN1, OSCP1, RPL19, NAV1, RNF185, HORMAD2, USP8, TGM6, NUP205, CHRD, DMAC2L, LMLN, TIMM9, HADHB, EIF3E, SRBD1, PLEKHM2, ERGIC2, DCPS, MAU2, PTDSS2, XPOT, FN1, ZNF750, PYCR2, ATG13, NDC1, ERCC6L, REV3L, ABHD3, LIN9, SNRNP40, RFC5, PURG, CFAP36, PELO, HM13, JADE1, PRKCQ, ZFR, TAX1BP1, SLC66A3, TCF15, RNF150, STAT3, DYM, SPTBN1, PCOLCE2, YIPF1, ADGRD2, PLEKHA5, LAMA4, FAM117B, GPR107, ABCA8, HPS6, SOAT1, BLTP2, RPL21, SH3BGRL3, BCL9, PSMC1, COXFA4, ADCY3, RHPN1, TXLNA, FSCN2, ARL1, PDLIM7, HDAC1, GBF1, LZIC, COL24A1, HNRNPM, DNAJB11, FH, LSM12, TCF7L2, CDKN2A, EMC4, CD2, CRYAB, TECR, GBX2, RFC2, INO80, CCDC77, LRRC70, RAP2A, QSOX2, GDAP1, PIGT, KDM7A, RO60, PDIK1L, TANC2, NEK4, ACTL6A, PRKAG2, NCOA3, ATP6V1H, KIF4A, GPR34, TNPO1, RACGAP1, MMS19, EPS15L1, MYH15, GPR158, USP18, ARFGEF2, BRWD1, SMPD1, MYOZ3, THAP12, ALB, HEATR1, ANKRD27, SLC25A21, PCID2, IL2RA, TAB2, OSBP, SLC34A2, SLC25A25, CRYBB1, ATM, RRAS2, TTLL7, BAZ1A, NCLN, ATP5F1C, EIF2B1, PHKB, NAMPT, RIC8B, PARVB, SMPDL3B, CFL2, CADM1, YEATS2, IST1, RTN4, EXOC1, MRM1, PRDX3, BTK, TTC39A, LRP8, PTK2, MAP2K1, TBC1D2B, EEF1E1, DUSP14, FOXM1, SLC1A3, TCEA1, BTBD1, PDE1A, SERPINB5, MSRB3, FYCO1, ENTPD5, COL14A1, ZP3, TMEM165, SLC26A3, TRAPPC11, SLC38A2, BRCA1, ATP1A1, MPP2, NDUFS7, ACSL4, GPATCH3, PIGG, SCTR, PSMD4, EHD3, TMCO1, IFT70A, TLCD1, RPS25, GPN3, WWOX, BICD2, ZYX, TRMT5, RASGRP1, PSMD10, NUP188, SMC4, MCTS1, SCG2, UBQLN4, NOP58, BFAR, RAB21, COX4I1, APBB1, NPEPPS, GLI2, RHOQ, POLQ, ZHX3, FANCI, EEF1D, IPO7, VWA8, ARSL, MDH2, ABCD2, WAPL, FBXO22, PER2, ALS2, RAD21, CAPN6, HSPA12A, RPN1, CNGA3, UBP1, COL9A3, TMEM209, PNO1, NDUFS3, LIMA1, TOR3A, CLCN5, XRCC5, TTC21B, SLC12A5, THRAP3, CCDC18, STAT4, DLD, RNF121, POLB, SH3BGR, NTRK3, PRDM2, SH3PXD2A, PTDSS1, RPS3, CUL4A, TCF21, EIF2AK4, BTRC, COL11A1, CIT, SLC25A4, BMF, PRP4K, G3BP1, EHBP1, ADGRF5, SUZ12, CROT, SBDS, TRMT13, GMIP, GMDS, PTCHD3, QSER1, RABEP1, PDK1, WARS1, LDB3, PCF11, RPS20, SOX10, RB1, INPP5F, S100A6, CSGALNACT1, AIFM1, EPG5, CENPC, HUS1, SLC25A3, PLEKHM3, FADS2, SOX21, DNAH9, SOCS5, MCM6, GTPBP4, ARVCF, EPCAM, MICAL3, ATL1, ORC1, SMARCD2, CHD4, VPS35, BABAM2, PBDC1, XPO7, RABGAP1, ATP5F1B, SGMS1, VWA3B, EIF2S2, LRP3, KIF1A, BIRC6, CFAP251, RRBP1, TEX10, KNTC1, PXMP4, PPM1L, DNM1, SYNE2, PDE10A, MYH7, LTN1, KIAA0408, RIOK3, AMPD1, KCNG3, PSMC6, MAP3K3, TPH1, ABHD17B, LPCAT1, ACAD8, ELOVL1, TERF1, ALG2, PSMD14, SSR3, SH2B3, PGM1, VMP1, UBE2E1, WDFY3, PCDH1, TBK1, ALPK1, MYB, KIF2B, FOLR1, DNAH7, GMFB, FSTL3, EIF2B2, FRYL, PDS5A, MIB1, PSMB5, FADS1, SNRPB, DARS1, CLK3, PASD1, DCBLD1, NOS1AP, EYA3, MICAL1, USP4, DNM1L, LIPA, DPM1, HMX2, GSPT1, TRIM63, DRG1, STARD13, ATN1, NEK7, FNIP1, PSMA7, CC2D2A, ZMYM3, PLCB1, TOX2, ARID1A, ITSN1, SENP7, CHSY1, XPNPEP2, MAP2K4, DMXL1, LRP4, SCMH1, TUBGCP4, RNF123, DNAI3, ITPR3, CYP20A1, SFXN3, NAA40, ERI1, KCNB1, DHX37, SMC2, MDH1B, FAM13A, BRAT1, DEPTOR, TEK, EIF3I, RELN, DYNC1H1, ADCY2, NF1, DPH7, EIF3B, LMAN2, MAP3K8, RAB19, HERC1, ORMDL3, USPL1, DCTN4, GLMN, ABCD3, TNRC6B, CENPO, CHUK, ZBTB41, AP3B1, PIK3R2, SMARCB1, TAPT1, CSPG4, NRP1, KTN1, POP1, ARHGAP17, ANKIB1, TMEM116, COX15, USP13, PTPN9, EIF2D, SACM1L, GCN1, ATG12, RPS3A, ABL1, ELMO1, ADGRV1, PIK3AP1, SEC23A, MOCS3, SPTLC1, DOCK8, UBAC2, HADHA, DDX17, ARL9, CADPS2, RAB22A, SRP54, CPZ, SSR1, MCRS1, RAP2C, MPC2, GLIPR2, ACBD5, KIF2A, HSD17B11, CSNK2A1, CPSF2, CAD, CNN2, CNOT1, SRL, MAP4K4, ROBO3, ARFGEF1, FEN1, IKBIP, RFTN1, SMPD4, TBC1D5, DDX1, TDRD3, MARF1, COL6A2, DYNC2LI1, TOP2B, COL9A1, FAM110D, PPP1R9A, TUBG1, NPM1, MCC, AFAP1, PCLO, UBAP2L, ITIH3, NUP98, N4BP2L1, SUPT5H, AKAP11, ELOVL2, FOXK2, DENND3, RAE1, DOK2, SEC61A2, RNF213, TTBK1, FLOT2, ABCC1, DENND5B, PRSS3, RPS4X, MAP2K2, CFAP44, PLB1, NUBP2, HSPB1, ZNF292, KLHL3, IMMT, PSMD1, RAB11B, MGA, WTIP, SLC35G2, UBIAD1, RPAP1, OTUD7A, PCYOX1L, ATP12A, PSMA5, PDIA5, CSE1L, HIC1, ADORA2B, KIF16B, CDS2, DNAAF5, KDM1B, MAB21L2, RBM6, SF3A1, ZYG11B, PDCD6, SLC25A22, HK2, PALM2AKAP2, MCM3, POLA1, SELENOP, MTOR, RYR2, MFN2, PDPK1, PDCD2, AHSA1, COL4A6, PGM3, PALS1, TMTC3, PAG1, TSSC4, DESI2, MAGT1, ARFGEF3, PUDP, GCOM1, FMO3, PSMC5, PDZRN4, LRRK1, CCNT2, IPO5, SDR16C5, RAB10, CMPK1, SELENOO, NUMA1, DOK6, HK1, ARAP2, MED27, AACS, CIBAR1, CCDC88C, SLC35E1, TCEANC2, ATP8A2, ECHDC1, SLC25A5, LRRN3, BIN1, MT-CO2, TRIM37, AQR, SAMHD1, GLUD1, PDIA6, PPP6C, PARP14, DDOST, PRDX6, RIN3, SLC7A5, RPL4, TUBGCP3, KPNA2, LMNB1, GDF10, DYNLL2, DCN, PLA2G4A, PRKACB, SNRPF, PTPRC, ABAT, ADH5, TENM1, LIG1, OSTC, BAG4, DNAJB6, SLC35E3, EPC2, TGFB1, NPR1, TANC1, ABHD17A, ACACA, RPS13, BCL2L1, ZFYVE1, POLR2H, VPS13C, SWT1, DAD1, HNRNPAB, DIXDC1, YEATS4, SLC9A3, MAST4, MBTPS2, PFKM, CUL2, SUPT20H, VWA2, AGXT, YIPF5, PWP1, PDCL, RIPOR2, CCDC69, MCUR1, FILIP1, IGDCC4, LMF2, LRCH2, DSCAML1, ALG1, ADAMTS20, RAD54B, SNTB2, SHC3, PEBP1, NDUFA9, KMT2A, CYCS, TMEM53, RAB18, TRMT2A, PURB, SACS, KAT6A, RPS15A, HDAC2, ARF1, KDM6A, GLRA1, KPNB1, DNAH5, FABP3, SLC25A1, SLIT1, CUL1, NOB1, GCLM, POLR2C, INSR, USP10, TTN, MYOZ1, RAB28, OTUB1, MT-ND1, GOLIM4, CHRNA5, EIF2S1, EP400, KIF9, FAP, MAP2K3, PFKP, BACE1, EVI5, SLC8B1, ELMO2, NCAPG, RUFY1, UNC79, ARMC10, CAMK2D, MCM2, SLC6A15, EPHA2, RPS24, HSPA14, VPS4A, ZNF512, PRDM16, DAP3, GSK3B, RBM33, ENTPD3, EIF2S3, ATP5PD, DOLPP1, AFDN, NEXMIF, SPHKAP, TRIP13, FNDC3A, SDK2, ZSWIM8, AKAP7, GNA13, FAM53A, MGST1, NPHP4, SLC1A4, ITGA6, CAND1, TMT1A, EVPL, MTMR9, ATP6V1B2, TRIM47, CNP, RTTN, KRIT1, SDK1, DLGAP5, DDX6, DECR1
